Paper: PMC13559841
Gene lists read by software from the paper's tables and supplementary files (Rummagene). Names were converted to human gene symbols, whatever the organism studied; row order is not kept.

Column: mmc1.xlsx-TableS1-Supplementary_Table1; mmc1.xlsx-TableS4-Unnamed_3
Genes (9): ATP2C1, SLC39A14, SLC11A2, TMEM165, SLC30A10, SLC11A1, ATP13A1, ATP2C2, TRPM2

Column: mmc1.xlsx-TableS1-Unnamed_1
Genes (27): CRHBP, HSF1, KCNMA1, ATP4B, MECP2, ATP1B1, SLC12A2, ATP1A1, KCTD7, KCNJ10, NEK7, ATP1B2, ATP1A4, NPTX1, CACNA1H, FXYD2, ATP4A, DLG2, KCNJ2, ATP12A, CYP11B1, STK39, CYP11B2, ATP1A3, DLG4, ATP1A2, ATP1B3

Column: mmc1.xlsx-TableS1-Unnamed_2
Genes (15): SMPD3, RYR3, SLC41A1, KCNA1, XK, KEL, FBP1, CNNM4, CNNM3, SLFN14, CNNM2, CNNM1, EDN3, PTH, ANK3

Column: mmc1.xlsx-TableS1-Unnamed_3
Genes (45): MT1A, SLC30A7, MT1E, ATP13A2, SLC39A7, AP3B1, P2RX4, SLC30A10, SLC39A13, PARP1, SLC30A1, MT1X, SLC39A4, CREB1, MT1H, GLRA1, SLC30A9, SLC30A8, GLRA2, SLC39A10, SLC30A2, MTF1, SLC39A8, S100A8, S100A9, SLC39A6, MT1F, TMC8, MT1M, MT3, HVCN1, SLC30A5, TSPO, SLC39A9, KCNK3, MT2A, MT4, MT1G, ATP7B, MT1B, ZNF658, SLC1A1, SLC39A14, LCK, MT1HL1

Column: mmc1.xlsx-TableS1-Unnamed_4
Genes (87): ECT2, CPNE5, NFATC2, PRKAA2, RYR3, CPNE8, SYT17, MCOLN1, GUCA1A, CPNE7, WNT5A, NLGN1, PPIF, CPNE2, CARF, TUBA1A, GPLD1, JUND, PKD2, NCSTN, ALOX5AP, SYT5, DPEP1, CPNE1, SYT2, RASGRP2, CPNE9, ADGRV1, CAMK2D, SYT12, KCNH1, EDN1, RYR1, ADCY8, GUCA1ANB-GUCA1A, EEF2K, KCNB1, CAPN3, CLIC4, SYT6, SLC25A24, JUNB, MEF2A, CRHBP, RASA4B, ACER1, SYT7, HPCA, MEF2C, RASA4, NEUROD2, INHBB, FOS, CPNE3, ITPKB, BRAF, FOSB, LCE1D, SYT10, PLCG2, ADD1, ITPKC, SYT4, SYT3, DMTN, SLC25A23, SYT1, RASAL1, CPNE4, SCN5A, ITPKA, SMPD1, PRKAA1, SYT11, CPNE6, CHP2, KCNQ3, TRPM2, SYT13, SYT8, ADCY1, IQGAP1, AKR1C3, SYT9, LGMN, SYT15, ALOX15

Column: mmc1.xlsx-TableS1-Unnamed_5
Genes (42): XIAP, COX19, SNCA, MT2A, COMMD1, ATP7A, CUTC, APP, AQP2, MT1M, MT1B, SLC31A2, ARF1, CCDC22, AOC1, MT1F, MT1A, PRNP, ATP7B, AQP1, MT3, SCO2, MT1G, MAP1LC3A, DAXX, ATOX1, MT1X, SLC31A1, ANKRD9, NFE2L2, MT1HL1, BECN1, MT4, MT1H, SLC30A10, CYP1A1, MT1E, HSF1, SCO1, PRND, BACE1, ABCB6

Column: mmc1.xlsx-TableS1-Unnamed_6
Genes (9): HMOX1, TFR2, SLC40A1, TF, TFAP2A, HFE, BMP6, ATP7A, B2M

Column: mmc1.xlsx-TableS2-Supplementary_Table2
Genes (28): PFKFB4, PFKFB3, PFKL, GFUS, PFKP, TPI1, GMDS, ALDOC, ALDOA, FPGT, GMPPA, GMPPB, PFKM, FCSK, AKR1B1, HK1, SORD, HK2, AKR1B10, KHK, ENOSF1, PMM1, HK3, FBP1, PFKFB2, MPI, TKFC, TIGAR

Column: mmc1.xlsx-TableS2-Unnamed_1
Genes (15): PDCD1LG2, CD80, ADORA2A, VSIR, LGALS3, LAG3, TIGIT, IDO1, HAVCR2, LAIR1, CTLA4, CD86, BTLA, CD274, CD200R1

Column: mmc1.xlsx-TableS2-Unnamed_2
Genes (9): LILRB4, IDO1, TDO2, TNFRSF14, TGFB1, TNFRSF18, LILRB2, CD274, LGALS9

Column: mmc1.xlsx-TableS2-Unnamed_3
Genes (90): MST1, TGFB1, FGL2, HMOX1, PTGS2, EGFR, BRAF, TNFRSF1B, SIGLEC5, STK17B, IL1A, HLA-G, PRKCI, PIK3CA, MERTK, NR0B2, DUSP1, PTPN6, TNF, TYR, IL17D, TLR3, CD24, CANX, HPGD, DMD, PIK3CG, DHDDS, PDCD1LG2, TRAF6, IFNG, STAT3, IL2, IL1B, STAT1, IL10, CSF2, IL22, CD40LG, TNFRSF12A, ITGAM, CHPT1, CD34, ABCB6, PIK3CD, TNFRSF6B, ERVW-1, ICOS, NFKB1, PPP1R12C, PC, HMGB1, JAK2, MAPK3, SERPINA1, TBX21, B3GAT1, PHGDH, BDNF, CNR2, CTLA4, TP53, FOXP3, ANP32B, ARG2, IL2RA, ARNT, TRIM21, IL13, CD274, PIK3CB, CD28, ALB, PGD, LGALS1, TLR7, CD80, TLR2, IL6, CD14, TNC, VEGFA, TNFSF13, CSF3, CD33, IL32, TNFSF9, ISG20, HMX1, SIGLEC14

Column: mmc1.xlsx-TableS2-Unnamed_4
Genes (27): TNFSF12, VEGFC, FN1, CTSB, TGFB2, MSR1, CLEC7A, CCL20, CCL4, CCL22, VEGFB, TGFB3, CCL18, IRF4, MMP14, CCL13, LYVE1, TGFB1, VEGFA, TNFSF8, IL4R, MMP9, CTSC, MMP19, CTSA, CTSD, CD276

Column: mmc1.xlsx-TableS3-Supplementary_Table3
Genes (362): ALDH18A1, DNMT3A, PCYT1A, ASL, TDO2, P4HA3, GSTT2, KMT5A, DPYD, MCCC1, BCAT1, KMT2A, SEPSECS, ALDH5A1, AHCYL1, GADL1, ALAS1, MRI1, DNMT3B, PCYT1B, HIBADH, AMD1, MMUT, GPT, CHAC1, ASNS, PGD, SETD3, GGCT, GSTT2B, PLOD3, P4HA2, CNDP2, L3HYPDH, ACADM, CYP1A1, ASH1L, HNMT, AFMID, GPX7, PRDM6, CARNMT1, GSTM1, CEPT1, PLOD2, ANPEP, SHMT2, ALDH6A1, LDHAL6A, ASS1, ADSS2, AASS, ALDH1B1, TPH1, PNMT, GCLM, SUV39H1, KMT2C, ADH6, ADH1C, GCAT, NSD1, PGAM1, GPT2, GSTA2, DGLUCY, SMS, BHMT2, ARG2, MAT1A, ACADS, IDO1, ACAD8, CYP1A2, ACAT2, SUV39H2, GNMT, AZIN2, GATM, HADHB, BBOX1, LDHC, GSTK1, COLGALT1, HPD, CAD, GAMT, P4HA1, KMT5C, DBT, CKMT2, GSS, RIMKLB, MGST2, MPST, ADH1A, PRODH2, PYCR2, CDO1, SCLY, MAT2A, RRM1, AHCY, AMDHD1, OXCT1, CBS, ASMT, DNMT1, HADHA, ALDH3A1, SAT2, FAH, GSTT1, SELENOI, NAT8, MAOB, GPX8, GLYCTK, GLDC, OPLAH, SETD1B, CARNS1, DPYS, NSD3, TPH2, HOGA1, TH, UROC1, PIPOX, LAP3, ODC1, UPB1, PRDM9, GSTP1, SRR, NAGS, MTR, GAD2, KYNU, HPGDS, EZH2, DLST, SRM, HADH, HMGCS2, KYAT1, TYRP1, LDHB, GGT6, NIT2, PAPSS2, AHCYL2, PSAT1, BCAT2, PSPH, PYCR3, GSTZ1, TPO, GOT1, CKB, BHMT, GGT5, GPX5, GSR, CHDH, DMGDH, ACY1, DDO, AGXT, HDC, GSTO2, AUH, PCYT2, ACADSB, GOT2, KMT2B, KMT5B, GGT7, MGST3, ASPNAT, OTC, AOC3, SARDH, EHHADH, ADI1, CAT, ALDH3B1, ADO, ASPA, DOT1L, SETD7, PGAM4, ECHS1, ABHD14A-ACY1, MLYCD, TXNRD1, SETMAR, ALDH4A1, TYR, CTH, NOS2, GFPT2, HAAO, GLS, GCDH, DDC, MCCC2, PAPSS1, IVD, FOLH1, AOC1, ALDH3A2, ACMSD, NOS3, PRODH, BCKDHB, LOC102724560, APIP, ADH1B, GCLC, ADH7, AADAT, RRM2B, TAT, SETD2, GSTO1, AMT, GFPT1, NOS1, LDHAL6B, KYAT3, PSTK, ALDH2, GSTA1, HSD17B10, GPX6, ALDH3B2, LDHA, CSAD, PHGDH, MTAP, CNDP1, ADSL, GSTA4, MCEE, GPX2, TXNDC12, GGT1, PCCB, CKMT1A, TST, SDSL, IDO2, IL4I1, PAH, GSTA5, HGD, SHMT1, EZH1, CKM, AGXT2, CKMT1B, HMGCLL1, SMOX, MIF, ADSS1, NSD2, ACSF3, AACS, HYKK, GRHPR, CHAC2, BAAT, HMGCL, CYP1B1, MDH2, GSTM3, KMO, PCCA, SEPHS2, AANAT, GLUL, ALAS2, BCKDHA, BPGM, GSTM2, PGAM2, OGDHL, COLGALT2, SAT1, AOX1, FAHD1, ALDH7A1, PLOD1, RRM2, DBH, MARS2, SEPHS1, ARG1, OGDH, RIMKLA, SDS, GLS2, GCSH, AGMAT, G6PD, ALDH9A1, MAT2B, ADH4, HMGCS1, IDH1, GSTM5, KMT2E, CHPT1, LRTOMT, KMT2D, TXNRD3, ENOPH1, INMT, IDH2, ABAT, OAT, GLUD2, OXCT2, ADH5, PYCR1, DCT, FTCD, HIBCH, SETDB1, GLYAT, HAL, EHMT2, DAO, SETDB2, MDH1, CAMKMT, ACAT1, MGST1, DLD, AOC2, CPS1, TXNRD2, MAOA, SETD1A, GPX1, GLUD1, GAD1, PRDM7, COMT, GSTM4, PRDM2, ACAA2, GSTA3, ACAA1, PHYKPL, TMLHE, ALDH1A3, GPX3, PPAT, GPX4, EHMT1

Column: mmc1.xlsx-TableS3-Unnamed_1
Genes (137): H4C3, H1-0, MCM5, CCNF, CDC25B, PRIM1, ZWILCH, NCAPD2, CHAF1B, CENPW, CCNA2, NEK2, KIF23, CDCA2, KIF22, GCLM, UBE2T, PTTG1, H2AX, TUBG1, MZT1, KIFC1, E2F5, RRM2, SACK1D, PRR11, FEN1, SRSF3, KIF11, NUSAP1, DLGAP5, CCNE2, ASF1B, POLA1, INTS8, TUBB4B, RFC4, CKAP2L, HJURP, MND1, CENPE, WDR76, GTSE1, NUP37, SMC4, MCM4, PCNA, CCND1, CKS1B, NASP, TUBB, KIF5B, GRPEL1, MCM7, CDC25A, CENPA, HMGB3, CASP8AP2, DHFR, PIF1, SLBP, RAD21, CDC6, UBR7, ZWINT, ATAD2, RPA2, RAD51AP1, SHCBP1, BRIP1, GAS2L3, RAN, GINS2, CCNE1, PBK, CCNB2, RFC3, USP1, CENPM, TOP2A, CDC45, NUF2, CKS2, ENOSF1, POLA2, CBX5, AURKA, KPNA2, CDCA7L, CHAF1A, MKI67, PRC1, BORA, TIPIN, ANP32E, NDC80, ECT2, CLSPN, MRPS18B, DSCC1, ORC6, AKIRIN2, MCM6, TTK, SAP30, HELLS, KIF2C, DTYMK, CDCA5, UNG, CDCA8, LYAR, NUCKS1, DSN1, RRM1, LBR, TACC3, RANGAP1, TROAP, EXO1, UHRF1, TYMS, POLD3, FANCI, RFC5, TMPO, PSRC1, CKAP5, VRK1, CDC25C, RFC2, DTL, ANLN, CDCA3, DEPDC1B, APEX2, HMMR

Column: mmc1.xlsx-TableS3-Unnamed_2
Genes (97): LOX, THY1, MMP2, CTSK, PPIC, YBX1, SLC25A5, CDH11, NUAK1, PLAU, BGN, CKS1B, COL6A3, COL1A1, LRRC17, ASPN, LAMC1, GNAS, ADAM12, UBE2V2, COL3A1, GREM1, DAB2, TUBB6, HSD17B4, ITGBL1, PROS1, AEBP1, TMEM158, VCAN, PRRX1, LUM, COMP, LGALS1, CCNE1, LRRC15, OLFML2B, HEY1, IFI30, NDUFB7, MFAP5, LOXL2, CEMIP, INHBA, HNRNPDL, HMGB2, COL10A1, POSTN, SEPHS2, COL1A2, HNRNPM, RALY, C1QB, COL5A1, CAPG, TP53I3, TNFAIP6, CRISPLD2, NOX4, MMP11, THBS2, WWTR1, ATP5PB, H2AZ1, PSMB4, COL6A2, CBX1, FBN1, RRAS2, FAP, TGFBI, PNN, COL5A2, CALD1, TXNDC9, AMD1, TUBB, NID2, CKS2, CCN1, FN1, CLEC4A, SNAI2, SPOCK1, HNRNPU, LAMB1, CSE1L, MXRA5, PDGFRB, EDNRA, DDX5, PSMA2, COPZ2, BAG1, RGS4, AKR1B1, COL11A1

Column: mmc1.xlsx-TableS3-Unnamed_3
Genes (88): LEF1, LHX5, CDC20, TNFSF9, IGFBP2, CTC1, ADK, KIF14, TK1, MIF, ABL1, AGER, ESR1, MKI67, CCL5, PRKD1, NUMBL, ASPM, RACGAP1, NRARP, TBX1, CD74, SEMA5A, OSR1, IL23A, BMP10, CX3CL1, GINS1, STAT1, FZD3, CDK1, HIF1A, SYK, SMO, WNT1, CD24, BMPR1A, IRS2, EBI3, ID4, BMPR2, BAX, TNFSF4, TOP2A, PDGFB, SLAMF1, TP63, BUB1B, MYC, VEGFA, CD40, STAT5B, TEK, TNFRSF4, CCNB1, CD40LG, WNT2, ASCL1, CCND1, PTPRC, IL2, MED1, RIPK2, HMGB1, DCT, DLGAP5, IL13, XBP1, DOCK7, IL4, WNT3A, CD86, FGFR1, WNT7A, DISC1, CCNA2, BCL2, HMGB2, ZNF335, CD34, IL18, FGF9, ID2, FGF7, MELK, IGF1, CYBA, TLR4

Column: mmc1.xlsx-TableS3-Unnamed_4
Genes (161): ETV1, CEBPA, HAPLN1, SRGAP2C, HES1, RNF43, PAX6, ALDH1A3, EZH2, CD24, THY1, RUNX1, SOX4, SOX3, FOXA2, FBLIM1, H3-3B, ICAM1, RBM6, NODAL, LY6D, KDR, GPC3, LYZ, CD38, CDCA7, HOPX, SOX17, LATS2, NKX2-5, GPM6A, PTMA, SMAD2, CD44, MYC, APC, BAZ2B, POU5F1, GFAP, KLK10, SET, TSPAN6, FABP7, QPCTL, CCND2, TAL1, GPX2, MYB, ASCL2, HACD3, DPP4, BMI1, NELL2, CAMK2N1, ZBTB8A, NCAM1, SPDYE5, DNER, SMOC2, SPDYE1, STMN1, NANOG, ORC6, NFE2, CHD7, RAB42, EGFR, MLLT10, CDK6, EEF1A1, AFP, GATA1, ENG, SOX1, SPHKAP, CA2, MBOAT1, TATDN3, DNMT3A, GATA2, FERMT1, PTK7, FBXO27, C6orf62, PABPC1, CXCL2, STMN2, CORO1C, NT5E, IDH1, PTPRG, EMX2, GATA4, AQP1, AZGP1, EMX1, CD200, UGT8, ABCG2, HEPN1, ITGAM, NFIB, SLC12A2, ETS2, TCF4, PTPRC, PTPRO, SOX9, LRIG1, GLI1, TCF12, ANPEP, MESP2, PTPRZ1, RGMB, IRX3, IKZF1, GPSM2, NFIA, ZNF793, AXIN2, EVI2A, TRA2A, PROM1, LGR5, CFTR, TFDP2, MESP1, METTL3, GATA3, VEGFA, BOC, EBF1, DBX1, MME, CD33, GFI1, ASCL1, SOX11, OLFM4, FOXG1, ALDH1A1, EPHB2, OPHN1, KIT, TOX3, TIPE1, LRATD1, FOXA3, SOX2, EIF4B, HNRNPH1, NEK5, MET, TFRC, KRT14, PTPRS, AFMID, HNRNPL, DBX2, CCL5

Column: mmc1.xlsx-TableS3-Unnamed_5
Genes (97): BST2, IRF1, SLC25A28, NCOA7, IFI44L, EPSTI1, DHX58, CNP, CMTR1, IFIH1, CMPK2, TRIM5, MX1, TRIM26, GBP2, ADAR, SAMD9, TRIM21, PARP9, IFITM2, IFI30, STAT2, RTP4, IFI35, IL15, RSAD2, PLSCR1, OASL, HERC6, RIPK2, LAP3, IFIT3, PSMB9, LY6E, TENT5A, IFITM1, NUB1, CD47, MOV10, LGALS3BP, RNF31, PARP14, HLA-C, IRF2, TRAFD1, EIF2AK2, PSMA3, TMEM140, CD74, PSME2, SP110, IFITM3, CXCL10, GBP4, CASP1, PSME1, C1S, SAMD9L, TXNIP, IRF9, PARP12, PROCR, UBA7, DDX60, IL4R, CXCL11, SELL, IL7, PSMB8, IFIT2, TRIM25, USP18, IFI44, ISG15, IRF7, NMI, HELZ2, TRIM14, PNPT1, TAP1, OGFR, WARS1, MVB12A, BATF2, UBE2L6, LAMP3, CSF1, IFI27, ELF1, CASP8, OAS1, CCRL2, TDRD7, LPAR6, B2M, GMPR, ISG20

Column: mmc1.xlsx-TableS3-Unnamed_6
Genes (200): CD69, ARL4A, IRF9, PFKP, BANK1, IL7, IL4R, LYSMD2, APOL6, NOD1, ISOC1, ISG15, RNF213, MVP, IFI35, IL2RB, IRF2, PSMA2, SPPL2A, CASP8, RIGI, CCL2, STAT1, MTHFD2, NFKB1, HERC6, CD40, GPR18, ADAR, EPSTI1, DDX60, VCAM1, IFIT2, TNFAIP2, BATF2, RBCK1, B2M, TRIM21, TMT1B, IL10RA, HIF1A, XCL1, NAMPT, JAK2, NCOA3, GZMA, GBP6, BTG1, GCH1, ARID5B, PTPN1, RIPK2, IFNAR2, PSME1, LAP3, ZBP1, TOR1B, RAPGEF6, TDRD7, MARCHF1, FAS, STAT2, TRAFD1, MX2, SP110, CCL5, HLA-DQA1, IL15, IRF1, OAS2, FGL2, BPGM, IFI44, GBP4, TNFAIP3, CFB, IRF4, IL18BP, SECTM1, CD274, PARP14, PTGS2, UBE2L6, MYD88, ITGB7, TAPBP, PNP, P2RY14, KLRK1, USP18, RIPK1, IFITM2, PIM1, SSPN, CMKLR1, PELI1, IRF8, HLA-A, FCGR1A, C1S, MX1, RNF31, PDE4B, ISG20, BST2, FPR1, PSMB10, NUP93, VAMP5, AUTS2, ST3GAL5, CASP7, OASL, TNFAIP6, ST8SIA4, WARS1, CXCL10, PLA2G4A, STAT3, TXNIP, TRIM25, NFKBIA, HLA-G, CD86, TRIM26, IFI44L, PSMB9, PLSCR1, SAMHD1, CXCL11, HLA-DMA, CFH, SOD2, PSMA3, CDKN1A, HELZ2, NLRC5, SAMD9L, IFITM3, HLA-DRB1, IFI30, LATS2, OAS3, PTPN2, HLA-B, SLAMF7, PARP12, IFI27, IL15RA, PSMB2, RTP4, CIITA, ICAM1, TAP1, PTPN6, SRI, LY6E, PML, NMI, ZNFX1, IRF7, SLC25A28, IRF5, EIF4E3, CASP4, MT2A, RSAD2, CD74, UPP1, IFIT1, CCL7, SOCS1, DHX58, XAF1, EIF2AK2, CSF2RB, SERPING1, C1R, PSME2, VAMP8, SELP, CASP1, TRIM14, IL6, SOCS3, CMTR1, LCP2, OGFR, IDO1, CXCL9, CD38, IFIT3, IFIH1, PNPT1, LGALS3BP, CMPK2, PSMB8, TNFSF10, CASP3, STAT4

Column: mmc1.xlsx-TableS3-Unnamed_7
Genes (200): PPIB, IL6, TGFBI, BGN, THY1, SPP1, QSOX1, CTHRC1, LAMC1, COL4A1, GADD45B, FSTL3, BDNF, EDIL3, FUCA1, DAB2, FBN1, CDH2, COL5A1, LOXL2, BMP1, CXCL12, PMEPA1, CRLF1, RGS4, COL16A1, SAT1, ENO2, WIPF1, POSTN, CALU, TNFAIP3, COMP, ID2, FSTL1, GLIPR1, CDH6, GADD45A, VCAM1, SDC4, VEGFC, FAP, VIM, SNAI2, CXCL8, SDC1, MMP14, EFEMP2, ITGAV, FERMT2, RHOB, PDLIM4, LGALS1, SGCB, PRSS2, PLOD2, VCAN, NID2, FBLN2, MATN3, NTM, CALD1, THBS1, ADAM12, TIMP1, FBN2, FOXC2, LAMC2, PLOD3, ECM1, SNTB1, FMOD, ITGA2, MXRA5, TGFBR3, ABI3BP, COL11A1, FBLN1, LAMA2, SFRP1, EMP3, COLGALT1, HTRA1, THBS2, OXTR, FN1, ITGA5, SPOCK1, TFPI2, COL6A2, NOTCH2, DPYSL3, LUM, MCM7, PCOLCE2, SPARC, CXCL6, GPC1, ELN, SERPINE1, P3H1, PCOLCE, MEST, MSX1, FBLN5, SLC6A8, PRRX1, COL6A3, GREM1, TPM1, SFRP4, DST, COL7A1, IL32, SCG2, COPA, WNT5A, MMP1, CADM1, MYLK, TAGLN, FLNA, ECM2, MATN2, LAMA1, CDH11, MFAP5, LRRC15, JUN, SGCG, MAGEE1, TPM2, GJA1, TNFRSF12A, PLAUR, PVR, BASP1, CCN1, GEM, INHBA, CD44, MGP, COL5A2, ANPEP, DKK1, ACTA2, LOX, COL4A2, FZD8, APLP1, SERPINH1, PFN2, IGFBP3, LOXL1, CCN2, IGFBP2, NT5E, IL15, SERPINE2, PLOD1, SGCD, SLIT2, MYL9, IGFBP4, ITGB3, DCN, VEGFA, TIMP3, MMP3, COL12A1, CAPG, CD59, COL1A2, PTX3, ITGB5, TGM2, FAS, PTHLH, COL3A1, COL5A3, NNMT, TNFRSF11B, SLIT3, TPM4, LRP1, FGF2, TGFB1, GAS1, GPX7, TNC, PMP22, ITGB1, MMP2, CXCL1, CAP2, COL1A1, PDGFRB, LAMA3, AREG, COL8A2

Column: mmc1.xlsx-TableS3-Unnamed_8
Genes (100): TAX1BP3, SERPINH1, CD99, SLC39A14, ANXA5, TNFRSF12A, GJA1, CDH13, CALU, NAGK, IGFBP7, ITGA5, LTBP1, OCIAD2, TNFRSF6B, INHBA, TPST1, SLC38A5, SERPINE1, PTHLH, EMP3, ARPC1B, RABAC1, P3H2, LAMC2, ITGA6, IGFBP3, COL1A1, ECM1, COL4A2, COL5A2, SLC7A8, MMP10, C1S, MAGED2, ACKR3, MPZL1, BMP1, FKBP9, MAGED1, LGALS1, SEC13, DSG2, TGFBI, MT2A, ESYT1, PSMD2, STON2, NMRK1, ITGB6, PDLIM7, P4HA2, ITGB1, VIM, PTK7, TPM1, PLOD2, F3, FHL2, EXT2, CAVIN3, GSDME, PDPN, SERINC1, MYH9, LAMA3, CD63, PLOD3, MMP2, SERPINE2, ANXA8L1, PSAP, FSTL3, LAMB3, CAV1, DKK3, HERPUD1, THBS1, APP, FSTL1, TMED9, PLAU, COL17A1, CXCL14, SLC31A2, MMP1, PRSS23, IL32, MFAP2, FRMD6, SEMA3C, TIMP3, HTRA1, GALNT2, TNC, DHRS7, TPM4, COPB2, ACTN1, TAGLN

Column: mmc1.xlsx-TableS4-Supplementary_Table4
Genes (11): ATP2C2, SLC11A1, SLC39A8, SLC11A2, SLC30A10, SLC41A2, ATP13A1, TMEM165, SLC39A14, TRPM2, ATP2C1

Column: mmc1.xlsx-TableS4-Unnamed_1
Genes (18): EIF2AK3, FIBIN, HSP90B1, LRRK2, D2HGDH, PTGS2, TH, SOD2, ATP13A2, SLFN14, ADAM9, BACE1, TFRC, ATF4, EIF2S1, ATP7A, TSPO, PRKN

Column: mmc1.xlsx-TableS4-Unnamed_2
Genes (64): ADCY2, LAP3, ARG1, GALNT3, POMGNT1, XXYLT1, PRKACA, NUDT16, PRIMPOL, DYRK2, GALNT2, B4GALT7, IMPA1, PPM1B, ATP13A2, B4GALT1, ADPRM, FEN1, XPNPEP3, ABL2, EXD2, MRE11, PIM1, ABO, NUDT3, SOD2, HMGCL, ME1, EXTL2, GALNT4, PCK1, MGAT2, PAPOLA, PPEF1, PPM1N, ARG2, NUDT8, FAM20C, PEPD, NEK4, MTPAP, TDP2, ABL1, XPNPEP1, NPEPL1, MGAT1, MPPED2, ENDOU, LARGE2, ADCY10, GALNT1, PPM1M, XYLT2, NUDT7, WRN, PPEF2, MGAT5, MPPE1, DCP2, PPM1A, LARGE1, MGAT5B, PCK2, GYG1
